Gene lists read by software from the paper's tables and supplementary files (Rummagene). Names were converted to human gene symbols, whatever the organism studied; row order is not kept.

Genes (378): RAB29 IDE ZYX TUBA1C VPS28 GCH1 AIMP1 AURKA HUWE1 TMEM38B RPAP1 TBC1D31 CEP290 PSMC3 WDR47 TMEM97 UBR4 KLC2 UBLCP1 TMEM106C BBS7 AP4B1 ECD IQGAP3 CDK4 GDI2 TUBB2B ARPC3 DNAAF5 TP73 SPRTN BORA EIF2AK2 YME1L1 PDLIM5 DYNC2H1 KDM5C PSMC4 USP14 CCZ1B NOMO2 AP1M1 PRMT2IP OFD1 NHLRC2 CNOT11 CDK5RAP2 E2F7 UBQLN2 PSME1 CDC7 VPS16 TELO2 FH BIRC6 COPA GLE1 PSMD2 CSPP1 FANCA CCHCR1 SIRT2 PFN1 DDX11 SNX17 GLMN MAGED4 SAE1 BAG2 UBE2L3 CEP135 CCDC22 TUBB2A UNC45A CCDC138 PSMD8 ATAD2 PPP5C TRIM27 CCDC18 NXN OSBPL9 SIPA1L2 TRPC4AP DNAJB1 PELO FLOT1 AFG2B KLHL11 RPS10 ALDOA DHFR NEURL4 CHUK TRIM26 LRIF1 CAMSAP3 UBR5 KANK2 PCNT RPL32 GSE1 CCDC14 TRAPPC10 RAD51C CAD MIDN TUBA1A IPO4 ASPM APPL2 PSMD1 UBE3C ACTR3 BLVRA AHR KIAA0753 TSC2 HSPA2 PLEKHH1 CEP95 PSMC2 WDR62 SUGT1 LPCAT1 IPO11 PPP2R5D GBF1 CDC45 BBS2 DOLPP1 CDK11A GPI ECPAS IQCB1 SCAMP2 CEP162 WDCP SRSF3 CCDC77 HAUS4 BRAT1 XIAP SLC25A21 GEMIN7 TRIM37 NEDD1 MLH3 CCNF POLR1B TRIM11 NME7 USP34 NUP43 UBAP1 HSPBP1 KIF7 VPS18 ZBTB12 ESPL1 HIRA MB21D2 VRK1 FIRRM POLR3D GEMIN4 BAG6 NARS1 NUP37 RPS19 HMMR TUBB6 SCLT1 COPS6 TUBB APRT MRPL4 LZTS2 TARS1 MT-ND1 YEATS2 COPS7A ISYNA1 SKIC3 PSMA2 FXR2 SMG1 TTLL4 ATP5MK DYRK1A ELP3 DYNC2I2 USP33 NRAS SALL2 SPICE1 HSPB1 VPS33A IMP3 SQSTM1 SHMT1 FLII CEP295 SBDS LRRC49 KRT1 PRKAB1 SEC24C TROAP CEP85 PSMD3 NCAPD3 HOXD13 CEP120 KRT2 BTAF1 IREB2 MSI1 PSMB6 CALM2 UBA2 PSMC6 TYMS SSX2IP CEP97 WDR26 SERPINB1 DDX20 E2F8 NTPCR FAM53C LTA4H IRAK1 AKAP8L NUBP2 POLR3A CPAP UQCR10 SACK1D HAUS6 EPHX1 PSMD7 GORASP2 DGKH GON4L TBCD MAEA POLD1 FBXO7 NCOR2 SETDB1 RPTOR PSMB2 NCKAP5L RAB11B COG7 POLE HAUS3 SIRT1 IFT56 ZNF507 COPG1 IER5 SNX2 RARS1 IFT172 NIN RAP1B POLR2B ALMS1 KIAA0586 AP3M2 FIGNL1 PIK3R1 CUL2 PRKACA HERC2 ILK SMG7 TNK1 NCDN CHORDC1 PSMB1 CEP104 ZNG1A DTL CDT1 HAUS1 BUB1 DYNC1LI1 TUBGCP2 MTOR MLF2 GPN2 KIF24 GET4 RPL23 RPGRIP1L CDC25C MKS1 KRT10 NCAPD2 STXBP3 TTI1 SPG11 TUBGCP3 MPHOSPH9 DLST UQCRC1 FAM193A MAGED2 MAP2K1 HECTD1 MAT2B PATL1 BSG CEP72 MFN1 BAG3 PSMD6 SPAG5 KNTC1 USP11 PTOV1 CEP78 HMCES ASXL1 PTDSS1 PIBF1 TPGS1 N4BP2 SEPTIN6 KIFBP ATF6 PPP6R1 TRABD TUBB4A INA DNA2 WRAP73 COMMD4 C5orf34 HAUS7 C2CD3 CEP152 CSTPP1 TEX9 DNM2 RAB8A MAP7D1 PCM1 ACOT8 KARS1 CEP192 DYNC1H1 SLFN11 PDZRN3 HLCS HPS6 MLLT11 HAUS5 TTK MYO5A DIAPH3 TUBG1 NBR1 SAV1 USP9X PSMG1 CEP76 TUBB4B SPNS1 MAGED1 SRSF4 MFN2 COG2 CAMSAP1 CSRP2
Column: 41556_2022_869_MOESM3_ESM.xlsx-Supp_Table_2_Raw_Data-PreyGene; 41556_2022_869_MOESM3_ESM.xlsx-Supp_Table_2_KEGG-PreyGene
Caption: To test the requirement for satellites in aggresome assembly, we used CRISPR–Cas9 to disrupt AZI**1**  File contains a workbook with multiple tabs assigned to Supplementary Tables 1, 2 and 3

Genes (63): UBAP1 TUBG1 DNAJB1 DOLPP1 NIN VPS28 CAMSAP1 HAUS7 KRT10 SNX2 LPCAT1 RAB11B RAB29 DIAPH3 VRK1 GORASP2 TEX9 PRKAB1 ACOT8 TYMS PSME1 COPA CSRP2 CCHCR1 KRT2 SPNS1 SCLT1 MT-ND1 CCDC18 SLC25A21 EIF2AK2 SAE1 KIAA0753 SCAMP2 APRT WDR47 BLVRA TPGS1 CEP135 DNA2 AURKA TUBB2A ZYX PTDSS1 CEP192 LRRC49 TUBB4B CSTPP1 APPL2 CEP295 HMMR CCDC14 TRAPPC10 TTLL4 SPAG5 KIF24 TBC1D31 MYO5A UBE3C MAP2K1 INA RAB8A IFT172
Column: 41556_2022_869_MOESM3_ESM.xlsx-Supp_Table_2_Interactors-DMSO_only
Caption: To test the requirement for satellites in aggresome assembly, we used CRISPR–Cas9 to disrupt AZI**1**  File contains a workbook with multiple tabs assigned to Supplementary Tables 1, 2 and 3

Genes (114): YEATS2 SPICE1 NCKAP5L KARS1 DLST ALMS1 PCNT IQGAP3 NEURL4 BBS7 IQCB1 NEDD1 CEP290 PCM1 LZTS2 KNTC1 MSI1 KIAA0586 UNC45A CEP162 CEP78 KRT1 AKAP8L SMG7 PELO CEP95 KIF7 AIMP1 MLF2 PSMB2 SSX2IP MPHOSPH9 COPG1 TRIM27 ELP3 AFG2B HSPA2 CEP120 RPL32 NXN C2CD3 BBS2 BAG2 FAM193A TUBGCP3 CEP97 HAUS4 HAUS3 WRAP73 PSMD8 UBE2L3 WDCP HLCS SUGT1 VPS18 N4BP2 OFD1 SKIC3 CCDC22 KANK2 HAUS5 WDR26 SPG11 UQCRC1 RPS10 AP1M1 USP9X PDZRN3 ASPM CPAP CAD TRIM37 MB21D2 FLOT1 IDE SACK1D CCDC77 UQCR10 CEP85 CSPP1 CHUK CAMSAP3 SRSF3 UBLCP1 CCDC138 KIFBP CALM2 NME7 SBDS HERC2 PRKACA GEMIN7 CEP76 MAGED1 NTPCR CCZ1B VPS16 CDK5RAP2 TMEM97 CEP152 PLEKHH1 PIBF1 RPGRIP1L CEP72 XIAP MAP7D1 HAUS6 DNM2 TUBA1A SIPA1L2 HAUS1 KLC2 PSMD3 TUBGCP2
Column: 41556_2022_869_MOESM3_ESM.xlsx-Supp_Table_2_Interactors-DMSO_MG132
Caption: To test the requirement for satellites in aggresome assembly, we used CRISPR–Cas9 to disrupt AZI**1**  File contains a workbook with multiple tabs assigned to Supplementary Tables 1, 2 and 3

Genes (201): MKS1 PSMD7 PPP6R1 BSG USP14 GET4 NBR1 GCH1 RAP1B SIRT1 WDR62 COG2 ALDOA NCOR2 PSMC2 GON4L ZNF507 SHMT1 ECD TRPC4AP CUL2 CNOT11 ZNG1A FANCA DDX11 MAGED4 BAG6 KDM5C DNAAF5 NHLRC2 PTOV1 TTK SIRT2 RPS19 POLR3A POLE USP34 IMP3 CDC45 USP11 HMCES PRMT2IP TMEM106C TARS1 BRAT1 HECTD1 IREB2 LRIF1 FXR2 POLR3D E2F7 SERPINB1 CCNF POLR2B ILK ATP5MK FAM53C GDI2 TUBB4A KLHL11 HIRA BAG3 MLLT11 TROAP GBF1 DGKH PSMD1 SEC24C MFN1 EPHX1 BTAF1 PSMD6 ATAD2 OSBPL9 HUWE1 CDK11A PSMC3 DYNC1H1 GPN2 SMG1 SETDB1 STXBP3 MIDN GPI SLFN11 PATL1 MLH3 MAGED2 DYNC2I2 UBR4 ARPC3 PSMD2 TELO2 HOXD13 COG7 MRPL4 PSMA2 CDC7 HSPB1 SQSTM1 COMMD4 UBQLN2 NUP37 HSPBP1 IRAK1 UBR5 SNX17 HPS6 BORA DYNC1LI1 BUB1 MAT2B COPS7A NARS1 CDT1 DYRK1A FH VPS33A ESPL1 NOMO2 CHORDC1 PFN1 C5orf34 YME1L1 TUBA1C ECPAS AP3M2 TP73 TNK1 IPO11 GLE1 IPO4 TRIM26 TTI1 AHR TRIM11 ZBTB12 IFT56 GEMIN4 NUP43 RAD51C NCDN GSE1 PSMC6 ACTR3 PSMB1 TUBB TSC2 PPP5C AP4B1 TBCD TMEM38B CDK4 FIRRM RARS1 MTOR LTA4H NUBP2 ATF6 FIGNL1 PIK3R1 TUBB2B NCAPD3 SAV1 SPRTN DDX20 IER5 FBXO7 CDC25C POLD1 UBA2 SALL2 CEP104 PSMC4 MFN2 DHFR E2F8 RPTOR USP33 COPS6 DYNC2H1 PSMB6 NCAPD2 NRAS MAEA BIRC6 DTL FLII POLR1B SEPTIN6 PPP2R5D PSMG1 SRSF4 TUBB6 RPAP1 TRABD RPL23 ISYNA1 PDLIM5 ASXL1 GLMN
Column: 41556_2022_869_MOESM3_ESM.xlsx-Supp_Table_2_Interactors-MG132
Caption: To test the requirement for satellites in aggresome assembly, we used CRISPR–Cas9 to disrupt AZI**1**  File contains a workbook with multiple tabs assigned to Supplementary Tables 1, 2 and 3

Genes (63): TUBB4A TUBB2A ATF6 EIF2AK2 PSMB1 RPTOR SPG11 TUBB2B NRAS POLR2B MAP2K1 SRSF3 CHUK TUBA1A PFN1 DYNC2H1 PSMC4 NUP37 DNM2 UQCRC1 PSMC3 UBE2L3 PSMD1 HSPA2 PSMD7 PSMB6 PRKACA VPS33A PSMC2 CALM2 TUBB PSMD6 VPS18 PSMC6 PSMD3 KLC2 PSMA2 MFN1 NUP43 ACTR3 SQSTM1 RAB8A NCOR2 PSMD8 IRAK1 TUBB6 MFN2 TUBB4B DYNC1LI1 DYNC1H1 PIK3R1 GLE1 SIRT1 UBQLN2 IDE PSMD2 UQCR10 TUBA1C PSMB2 MTOR CDK4 VPS16 MT-ND1
Column: 41556_2022_869_MOESM3_ESM.xlsx-Supp_Table_2_Visualization-PreyGene
Caption: To test the requirement for satellites in aggresome assembly, we used CRISPR–Cas9 to disrupt AZI**1**  File contains a workbook with multiple tabs assigned to Supplementary Tables 1, 2 and 3

Paper: PMC9033585
